Gene lists read by software from the paper's tables and supplementary files (Rummagene). Names were converted to human gene symbols, whatever the organism studied; row order is not kept.

Genes (286): AAK1, ABCA10, ABCC12, ABI3BP, ACCS, ACTRT3, ADAM8, AGFG2, AKR7A2, ALG2, AMPH, ANKRD11, APC, ARAP2, ARHGAP20, ARHGEF6, ARID2, ARSF, ASCC2, ATP11A, ATXN3, AXDND1, B3GAT3, BANK1, BCL9, BCORL1, BEND6, BEST1, BLNK, BTK, C12orf76, C1QTNF5, CACNA1G, CADM3, CADPS, CAPN6, CBLL2, CCDC160, CCDC74B, CCNF, CCNI, CD163L1, CD248, CD300C, CD40, CDK18, CDT1, CEP152, CEP89, CEPT1, CH25H, CHCHD3, CHST1, CLCN4, CLCN5, CLIP3, COL6A5, CRYAA, CSF2RA, CYP4F2, DCHS1, DGKH, DGKZ, DIAPH3, DICER1, DIP2C, DMD, DNAH1, DOCK5, DOCK6, DPPA4, DSCAM, EFCAB13, EHD1, EP400, EPHA6, EPOR, ESYT2, FAM47C, FCGR3B, FERMT1, FHAD1, FREM2, GABRG3, GBP4, GIMAP4, GJA3, GLB1L3, GLYR1, GNPTAB, GOLGA6L2, GPR179, GPT, GREB1, GRIN2C, GTF2IRD1, GTF3C1, HDAC8, HDAC9, HEXB, HEYL, HIVEP2, HNF1A, HOXC13, HPR, HRCT1, IGSF10, IL37, IMMT, IP6K3, IPCEF1, IRS2, IRX1, ITGAX, ITPKB, JCAD, KAZN, KCNN3, KCTD8, KDM4E, KIF27, KIF4B, KL, KMT2B, KRT16, KRT24, KRT4, KRTAP4-8, KRTAP5-3, KRTAP5-7, L3MBTL1, LAMA4, LHX4, LIPH, LMAN1, LRRN1, LTBP4, LY6D, MADCAM1, MALRD1, MAP2K1, MATR3, MET, MOBP, MORC1, MPEG1, MPHOSPH8, MROH8, MSANTD3, MSH4, MT1E, MTCL3, MTO1, MUC4, MUC5B, MYBPC2, MYLK3, NACA, NBEA, NCAPG2, NEFH, NFASC, NIBAN1, NMUR1, NPIPB15, NT5C1A, NTN5, NUB1, NUDT7, OBSL1, OPA1, OR1I1, OR2M2, OR4A5, OR4C16, OR7G1, OTUD6B, OXR1, PAPPA, PARG, PCSK1, PCSK5, PGLYRP2, PKN2, PLA2G4E, PLEC, PLEK, POLI, POLR1D, POM121L12, POU3F2, PPFIBP2, PPID, PREX1, PRRT1, PTPRB, QTRT1, RAPGEF5, RASIP1, RBBP7, RBMXL3, RFTN1, RIPPLY1, RNF212, RNF31, RP1, RP1L1, RSBN1L, S100A3, S1PR4, SAG, SAMD1, SCAI, SCN8A, SCN9A, SEC22C, SECISBP2, SEMA6A, SEPTIN5, SGIP1, SHISA2, SHROOM4, SLC12A5, SLC25A6, SLC35B4, SLC4A7, SLFN12L, SLITRK2, SMAD4, SMOX, SND1, SNED1, SORCS3, SPATA31A1, SPATA31G1, SPOCK3, SPTA1, SPTBN1, SPTBN5, SRSF6, STAC, SYNE1, SYT17, TAMM41, TATDN1, TBC1D30, TDRD5, TEX15, TFIP11, TIGD3, TM4SF18, TM6SF1, TMEM132B, TMEM151A, TMEM187, TMEM94, TOP1MT, TP53, TRIM44, TRPV3, TSBP1, TSHR, TTN, TULP4, UBA5, UBA7, UBE2NL, UXS1, VCX, VIT, VPS41, ZCCHC13, ZFYVE9, ZHX3, ZNF229, ZNF41, ZNF423, ZNF493, ZNF534, ZNF615, ZNF639, ZNF682, ZNF700, ZNF724, ZNF729, ZNF835
Column: 13073_2021_926_MOESM5_ESM.xlsx-BoC237C1-CGI_gene

Genes (263): AAK1, ABCA10, ABCC12, ABI3BP, ACCS, ACTRT3, ADAM8, AGFG2, AKR7A2, ALG2, AMPH, ANKRD11, AR, ARAP2, ARHGAP20, ARHGAP28, ARHGEF6, ARID2, ARID3A, ARSF, ASCC2, ATP11A, ATXN3, B3GAT3, BANK1, BCL9, BCORL1, BEND6, BEST1, BLNK, BTK, C12orf76, C1QL3, CACNA1G, CADPS, CAPN6, CBLL2, CCDC160, CCDC74B, CCNF, CCNI, CD163L1, CD300C, CD40, CDT1, CEP152, CEP89, CEPT1, CH25H, CLCN4, CLCN5, COL6A5, CRYAA, CSF2RA, CYP4F2, DCHS1, DGKH, DGKZ, DICER1, DMD, DNAH1, DOCK5, DOCK6, DPPA4, DSCAM, EP400, EPCAM, EPHA6, EPOR, ESYT2, FAM186A, FAM47C, FBXO41, FERMT1, FGF23, FHAD1, FREM2, GABRG3, GANC, GBP4, GIMAP4, GJA3, GLB1L3, GLYR1, GNAS, GNPTAB, GOLGA6L2, GPR179, GPT, GREB1, GRIN2C, GTF2IRD1, GTF3C1, HDAC8, HDAC9, HEXB, HEYL, HIVEP2, HNF1A, HNRNPL, HOXC13, HPR, HRCT1, IGSF10, IL37, IMMT, INO80, IP6K3, IRS2, ITGAX, JCAD, KAZN, KCNN3, KCTD8, KDM4E, KIF16B, KIF4B, KL, KMT2B, KMT2D, KRT16, KRT24, KRTAP4-8, KRTAP5-3, KRTAP5-7, L3MBTL1, LAMA4, LIPH, LMAN1, LTBP4, MALRD1, MATR3, MET, MOBP, MORC1, MPEG1, MPHOSPH8, MSANTD3, MSH4, MT1E, MTCL3, MTO1, MUC21, MUC4, MUC5B, MYBPC2, MYLK3, NEFH, NFASC, NMUR1, NPIPB15, NPIPB5, NT5C1A, NUB1, NUDT7, OBSL1, OPA1, OR1I1, OR2M2, OR4A5, OR4C16, OR7G1, OTUD6B, OVCH2, OXR1, PAPPA, PARG, PGLYRP2, PHF14, PHLDB3, PLEC, PLEK, POLR1D, POM121L12, POU3F2, PPFIBP2, PPID, PREX1, PRKAR1A, PRRT1, PTPRB, QRICH2, QTRT1, RAD9A, RAPGEF5, RASIP1, RBBP7, RECQL4, RFTN1, RIMS2, RNF212, RP1, RP1L1, RSBN1L, S1PR4, SAG, SAMD1, SCAI, SCN8A, SEC22C, SECISBP2, SEPTIN5, SGIP1, SHISA2, SHROOM4, SI, SLC12A5, SLC22A24, SLC25A6, SLC35B4, SLC4A7, SLFN12L, SLITRK2, SMAD4, SMOX, SND1, SNED1, SORBS2, SORCS3, SPATA31A1, SPATA31G1, SPTA1, SPTBN5, STAC, SYNE1, SYT17, TAMM41, TATDN1, TBC1D30, TDRD5, TFIP11, TIGD3, TM6SF1, TMEM131L, TMEM132B, TMEM187, TMEM94, TOP1MT, TP53, TRIM44, TRPV3, TSBP1, TSHR, TULP4, TYRO3, UBA5, UBA7, UBE2NL, UBXN11, UXS1, VIT, VPS13B, VPS41, ZCCHC13, ZNF304, ZNF41, ZNF423, ZNF534, ZNF615, ZNF639, ZNF682, ZNF729, ZNF835
Column: 13073_2021_926_MOESM5_ESM.xlsx-BoC237C2-gene

Genes (273): AAK1, ABCA10, ABCC12, ABI3BP, ACCS, ACTRT3, ADAM8, AGFG2, AKR7A2, ALG2, AMPH, ANKRD11, APC, AR, ARAP2, ARHGAP20, ARHGAP28, ARHGEF6, ARID2, ARID3A, ARSF, ASCC2, ATP11A, ATXN3, B3GAT3, BANK1, BCL9, BCORL1, BEND6, BEST1, BLNK, BTK, C12orf76, C1QL3, C1QTNF5, CACNA1G, CADPS, CAPN6, CBLL2, CCDC160, CCDC74B, CCNF, CCNI, CD163L1, CD248, CD300C, CD40, CDT1, CEP152, CEP89, CEPT1, CH25H, CLCN4, CLCN5, CLIP3, COL6A5, CRYAA, CSF2RA, CYP4F2, DCHS1, DGKH, DGKZ, DICER1, DMD, DNAH1, DOCK5, DOCK6, DPPA4, DSCAM, EP400, EPHA6, EPOR, ESYT2, FAM47C, FCGR3B, FERMT1, FHAD1, FREM2, GABRG3, GANC, GBP4, GIMAP4, GJA3, GLB1L3, GLYR1, GNPTAB, GOLGA6L2, GPR179, GPT, GREB1, GRIN2C, GTF2IRD1, GTF3C1, HDAC8, HDAC9, HEXB, HEYL, HIVEP2, HNF1A, HNRNPL, HOXC13, HPR, HRCT1, IGSF10, IL37, IMMT, INO80, IP6K3, IPCEF1, IRS2, IRX1, ITGAX, JCAD, KAZN, KCNN3, KCTD8, KDM4E, KIF16B, KIF4B, KL, KMT2B, KRT16, KRT24, KRTAP4-8, KRTAP5-3, L3MBTL1, LAMA4, LIPH, LMAN1, LRRN1, LTBP4, LY6D, MADCAM1, MALRD1, MATR3, MET, MOBP, MORC1, MPEG1, MPHOSPH8, MROH8, MSANTD3, MSH4, MT1E, MTCL3, MTO1, MUC21, MUC4, MUC5B, MYBPC2, MYLK3, NEFH, NFASC, NMUR1, NPIPB15, NT5C1A, NTN5, NUB1, NUDT7, OBSL1, OPA1, OR1I1, OR2M2, OR4A5, OR4C16, OR7G1, OTUD6B, OXR1, PAPPA, PARG, PCSK1, PGLYRP2, PHF14, PHLDB3, PLA2G4E, PLEC, PLEK, POLR1D, POM121L12, POU3F2, PPFIBP2, PPID, PPP2R5A, PREX1, PRRT1, PTPRB, QTRT1, RAD9A, RAPGEF5, RASIP1, RBBP7, RBMXL3, RFTN1, RIMS2, RIPPLY1, RNF212, RP1, RP1L1, RSBN1L, S100A3, S1PR4, SAG, SAMD1, SCAI, SCN8A, SCN9A, SEC22C, SECISBP2, SEMA6A, SEPTIN5, SGIP1, SHISA2, SHROOM4, SI, SLC12A5, SLC22A24, SLC25A6, SLC35B4, SLC4A7, SLFN12L, SLITRK2, SMAD4, SMOX, SND1, SNED1, SORCS3, SPATA31A1, SPATA31G1, SPTA1, SPTBN5, STAC, SYNE1, SYT17, TAMM41, TATDN1, TBC1D30, TDRD5, TFIP11, TIGD3, TM4SF18, TM6SF1, TMEM131L, TMEM132B, TMEM187, TMEM94, TOP1MT, TP53, TRIM44, TRPV3, TSBP1, TSHR, TTN, TULP4, UBA5, UBA7, UBE2NL, UXS1, VIT, VPS13B, VPS41, ZCCHC13, ZNF229, ZNF304, ZNF41, ZNF423, ZNF493, ZNF534, ZNF615, ZNF639, ZNF682, ZNF700, ZNF729, ZNF835
Column: 13073_2021_926_MOESM5_ESM.xlsx-BoC237C2-CGI_gene

Genes (320): AAK1, ABCA10, ABCC12, ABI3BP, ABRAXAS1, ACCS, ACTRT3, ADAM8, AGFG2, AKR7A2, ALG2, AMPH, ANAPC1, ANKRD11, AR, ARAP2, ARHGAP20, ARHGEF6, ARID2, ARSF, ASCC2, ATP11A, ATXN3, AXDND1, AZI2, B3GAT3, BANK1, BCL9, BCORL1, BEND6, BEST1, BLNK, BSPH1, BTK, C12orf76, CACNA1G, CADPS, CAPN6, CASQ2, CBLL2, CCDC158, CCDC160, CCDC22, CCDC74B, CCNF, CCNI, CD163L1, CD300C, CD40, CDK18, CDT1, CEP152, CEP89, CEPT1, CH25H, CHRNA2, CHST1, CLCN4, CLCN5, COL6A5, COLGALT1, CPA2, CRYAA, CSF2RA, CYP4F2, CYTH4, DCHS1, DDR1, DGKH, DGKZ, DIAPH3, DICER1, DIP2C, DMD, DMXL2, DNAH1, DOCK5, DOCK6, DPPA4, DSCAM, EFCAB9, EHD1, ELAPOR2, ELOA, EP400, EPHA6, EPOR, ESYT2, F13A1, FAM120B, FAM47C, FBXO41, FERMT1, FGL1, FHAD1, FOXF2, FREM2, FRMPD4, GABRG3, GBP4, GDF9, GEMIN5, GFRA3, GIMAP4, GJA3, GLB1L3, GLYR1, GNPTAB, GOLGA6L2, GPR179, GPT, GREB1, GRIN2C, GSTM2, GTF2IRD1, GTF3C1, HDAC8, HDAC9, HEXB, HEYL, HIVEP2, HMX1, HNF1A, HOXC13, HPR, HRCT1, HTT, IGSF10, IL37, IMMT, IP6K3, IRF2, IRS2, ISM1, ITGAX, ITPKB, JCAD, JDP2, JMY, KAZN, KBTBD11, KCNN3, KCTD8, KDM4E, KIF4B, KL, KLK10, KMT2B, KMT2D, KRT16, KRT24, KRTAP4-8, KRTAP5-7, L3MBTL1, LAMA4, LHX4, LIPH, LMAN1, MALRD1, MATR3, MEGF9, MET, MOBP, MORC1, MPEG1, MPHOSPH8, MSANTD3, MSH4, MT1E, MTCL3, MTO1, MUC4, MUC5B, MYBPC2, MYLK3, NBEA, NEFH, NFASC, NIBAN1, NKAP, NMUR1, NPIPB15, NPIPB5, NT5C1A, NUB1, NUDT7, NXNL2, OBSL1, OPA1, OR1I1, OR2M2, OR4A5, OR4C16, OR7G1, OTUD6B, OVCH2, OXR1, PAPPA, PARG, PGLYRP2, PHF14, PKD1, PLCD3, PLEC, PLEK, POLI, POLR1D, POM121L12, POU3F2, PPFIBP2, PPID, PREX1, PRKAR1A, PRPF38B, PRR7, PRRT1, PRSS12, PTPRB, PYHIN1, QRICH2, QTRT1, RALGPS2, RAPGEF5, RASIP1, RBBP7, RBBP8, RECQL4, RFTN1, RGS10, RIOK1, RNF207, RNF212, RNF223, RP1, RP1L1, RSBN1L, S1PR4, SAG, SCAI, SCGB3A1, SCN8A, SEC22C, SEC63, SECISBP2, SEPTIN5, SGIP1, SH2D4A, SH3D19, SHANK1, SHISA2, SHROOM4, SLC12A5, SLC25A6, SLC35B4, SLC4A7, SLFN12L, SLITRK2, SMAD4, SMOX, SND1, SNED1, SORBS2, SORCS3, SPATA31A1, SPATA31G1, SPOCK3, SPTA1, SPTBN1, SPTBN5, STAC, STX2, SYNE1, SYNE2, SYT17, TAMM41, TATDN1, TBC1D30, TCF3, TDRD5, TEAD2, TEX15, TFIP11, TGIF2LX, TIGD3, TM6SF1, TMEM132B, TMEM151A, TMEM187, TMEM51, TMEM94, TMPRSS4, TOP1MT, TP53, TPO, TRIM44, TRPV3, TSBP1, TSHR, TTLL2, TULP4, TYRO3, UBA5, UBA7, UBE2NL, UBXN11, UXS1, VAV1, VCX, VIT, VPS41, ZCCHC13, ZFP37, ZNF41, ZNF423, ZNF534, ZNF615, ZNF639, ZNF682, ZNF729, ZNF835
Column: 13073_2021_926_MOESM5_ESM.xlsx-BoC237C5-gene

Genes (335): AAK1, ABCA10, ABCC12, ABI3BP, ABRAXAS1, ACCS, ACTRT3, ADAM8, AGFG2, AKR7A2, ALG2, AMPH, ANAPC1, ANKRD11, APC, AR, ARAP2, ARHGAP20, ARHGEF6, ARID2, ARSF, ASCC2, ATP11A, ATXN3, AVIL, AXDND1, AZI2, B3GAT3, BANK1, BCL9, BCORL1, BEND6, BEST1, BLNK, BSPH1, BTK, C12orf76, C1QTNF5, CACNA1C, CACNA1G, CADM3, CADPS, CAPN6, CASQ2, CBLL2, CCDC158, CCDC160, CCDC22, CCDC74B, CCNF, CCNI, CD163L1, CD248, CD27, CD300C, CD40, CDK18, CDT1, CEP152, CEP89, CEPT1, CH25H, CHRNA2, CHST1, CLCN4, CLCN5, CLIP3, COL6A5, COLGALT1, CPA2, CRYAA, CSF2RA, CYP4F2, CYTH4, DCHS1, DDR1, DGKH, DGKZ, DIAPH3, DICER1, DIP2C, DMD, DMXL2, DNAH1, DOCK5, DOCK6, DPPA4, DSCAM, EFCAB13, EFCAB9, EHD1, ELOA, EP400, EPHA6, EPOR, ESYT2, F13A1, FAM47C, FERMT1, FGL1, FHAD1, FOXF2, FREM2, FRMPD4, GABRG3, GBP4, GDF9, GEMIN5, GFRA3, GIMAP4, GJA3, GLB1L3, GLYR1, GNPTAB, GOLGA6L2, GPR179, GPT, GREB1, GRIN2C, GSTM2, GTF2IRD1, GTF3C1, HDAC8, HDAC9, HEXB, HEYL, HIVEP2, HNF1A, HOXC13, HPR, HRCT1, HTT, IGSF10, IL23R, IL37, IMMT, IP6K3, IPCEF1, IRF2, IRS2, IRX1, ISM1, ITGAX, ITPKB, JCAD, JDP2, JMY, KAZN, KBTBD11, KCNN3, KCTD8, KDM4E, KIF27, KIF4B, KL, KLK10, KMT2B, KRT16, KRT24, KRTAP4-8, KRTAP5-7, L3MBTL1, LAMA4, LHX4, LIPH, LMAN1, LRRN1, LY6D, MADCAM1, MALRD1, MATR3, MEGF9, MET, MOBP, MORC1, MPEG1, MPHOSPH8, MROH8, MSANTD3, MSH4, MT1E, MTCL3, MTO1, MUC4, MUC5B, MYBPC2, MYLK3, NBEA, NEFH, NFASC, NIBAN1, NKAP, NMUR1, NPIPB15, NT5C1A, NTN5, NUB1, NUDT7, OBSL1, OPA1, OR1I1, OR2M2, OR4A5, OR4C16, OR7G1, OTUD6B, OXR1, PAPPA, PARG, PCSK1, PGLYRP2, PHF14, PKD1, PLA2G4E, PLAU, PLCD3, PLEC, PLEK, POLI, POLR1D, POM121L12, POU3F2, PPFIBP2, PPID, PREX1, PRPF38B, PRR7, PRRT1, PRSS12, PTPRB, PYHIN1, QTRT1, RAPGEF5, RASIP1, RBBP7, RBBP8, RBMXL3, RFTN1, RGS10, RIPPLY1, RNF212, RNF223, RP1, RP1L1, RSBN1L, S100A3, S1PR4, SAG, SCAI, SCGB3A1, SCN8A, SCN9A, SEC22C, SEC63, SECISBP2, SEMA6A, SEPTIN5, SGIP1, SH2D4A, SH3D19, SHANK1, SHISA2, SHROOM4, SLC12A5, SLC25A6, SLC35B4, SLC4A7, SLFN12L, SLITRK2, SMAD4, SMOX, SND1, SNED1, SORCS3, SPATA31A1, SPATA31G1, SPOCK3, SPTA1, SPTBN1, SPTBN5, STAC, STX2, SVIL, SYNE1, SYNE2, SYT17, TAMM41, TATDN1, TBC1D30, TCF3, TDRD5, TEAD2, TEX15, TFIP11, TGIF2LX, TIGD3, TM4SF18, TM6SF1, TMEM132B, TMEM151A, TMEM187, TMEM51, TMEM94, TOP1MT, TP53, TPO, TRIM44, TRPV3, TSBP1, TSHR, TTLL2, TTN, TULP4, UBA5, UBA7, UBE2NL, UXS1, VAV1, VCX, VIT, VPS41, ZCCHC13, ZFP37, ZNF229, ZNF41, ZNF423, ZNF493, ZNF506, ZNF534, ZNF615, ZNF639, ZNF682, ZNF700, ZNF729, ZNF835
Column: 13073_2021_926_MOESM5_ESM.xlsx-BoC237C5-CGI_gene

Genes (297): AAK1, ABCA10, ABCC12, ABI3BP, ACCS, ACTRT3, ADAM8, AGFG2, AKR7A2, ALG2, AMPH, ANKRD11, APOE, AR, ARAP2, ARHGAP20, ARHGEF6, ARID2, ARSF, ASCC2, ATP11A, ATXN3, AXDND1, B3GAT3, BANK1, BCL9, BCORL1, BEND6, BEST1, BLNK, BTK, C12orf76, CACNA1G, CADPS, CAPN6, CASQ2, CBFA2T2, CBLL2, CCDC160, CCDC22, CCDC74B, CCNF, CCNI, CD163L1, CD300C, CD40, CDK18, CDT1, CEP152, CEP89, CEPT1, CH25H, CHST1, CLCN4, CLCN5, COL6A5, CPEB2, CRYAA, CSF2RA, CYP21A2, CYP4F2, DCHS1, DEFB1, DGKH, DGKZ, DIAPH3, DICER1, DIP2C, DMD, DMXL2, DNAH1, DOCK5, DOCK6, DPPA4, DSCAM, E2F2, EHD1, EP400, EPCAM, EPHA6, EPOR, ESYT2, FAM120B, FAM47C, FBXO41, FERMT1, FGF20, FHAD1, FREM2, GABRG3, GARIN5B, GBP4, GIMAP4, GJA3, GLB1L3, GLYR1, GNPTAB, GOLGA6L2, GPR179, GPT, GREB1, GRID2IP, GRIN2C, GTF2IRD1, GTF3C1, HDAC8, HDAC9, HEXB, HEYL, HIVEP2, HNF1A, HOXC13, HPR, HRCT1, IGSF10, IL37, IMMT, IP6K3, IRS2, ITGAX, ITPKB, JCAD, KAZN, KCNN3, KCTD8, KDM4E, KIF4B, KL, KMT2B, KMT2D, KRT16, KRT24, KRTAP4-7, KRTAP4-8, KRTAP5-7, L3MBTL1, LAMA4, LHX4, LIPH, LMAN1, LTBP4, MALRD1, MAP3K10, MATR3, MCC, MET, MOBP, MORC1, MPEG1, MPHOSPH8, MSANTD3, MSH4, MT1E, MTCL3, MTO1, MUC4, MUC5B, MYBPC2, MYLK3, NACA, NBEA, NBPF9, NEFH, NFASC, NIBAN1, NMUR1, NPIPB15, NPIPB5, NT5C1A, NUB1, NUDT7, OBSL1, OPA1, OR1I1, OR2M2, OR2T35, OR4A5, OR4C16, OR7G1, OTUD6B, OVCH2, OXR1, PAPPA, PARG, PCSK5, PGLYRP2, PHF14, PLEC, PLEK, POLI, POLR1D, POM121L12, POTEG, POU3F2, POU6F1, PPFIBP2, PPID, PREX1, PRKAR1A, PRRT1, PSMA8, PTPRB, QRICH2, QTRT1, RAD17, RALGPS2, RAPGEF5, RASIP1, RBBP7, RECQL4, RFTN1, RGS9BP, RIMS2, RNF126, RNF212, RNF215, RP1, RP1L1, RPL34, RSBN1L, RUFY3, S1PR4, SAG, SCAI, SCARF2, SCN8A, SEC22C, SEC63, SECISBP2, SEPTIN5, SGIP1, SH3RF3, SHISA2, SHROOM4, SLC25A6, SLC2A4RG, SLC35B4, SLC4A7, SLFN12L, SLITRK2, SMAD4, SMOX, SND1, SNED1, SORBS2, SORCS3, SPATA31A1, SPATA31G1, SPOCK3, SPTA1, SPTBN1, SPTBN5, STAC, SYNE1, SYPL1, SYT17, TAMM41, TATDN1, TBC1D30, TBX19, TDRD5, TEX15, TFIP11, TIGD3, TM6SF1, TMEM132B, TMEM151A, TMEM187, TMEM94, TNNT1, TOP1MT, TP53, TRIM44, TRPV3, TSBP1, TSHR, TULP4, TYRO3, UBA5, UBA7, UBE2NL, UBXN11, UXS1, VIT, VPS13B, VPS41, VSTM1, ZCCHC13, ZNF41, ZNF423, ZNF534, ZNF615, ZNF639, ZNF682, ZNF724, ZNF729, ZNF835
Column: 13073_2021_926_MOESM5_ESM.xlsx-BoC237C6-gene

Genes (308): AAK1, ABCA10, ABCC12, ABI3BP, ACCS, ACTRT3, ADAM8, AGFG2, AKR7A2, ALG2, AMPH, ANKRD11, APC, APOE, AR, ARAP2, ARHGAP20, ARHGEF6, ARID2, ARSF, ASCC2, ATP11A, ATXN3, AXDND1, B3GAT3, BANK1, BCL9, BCORL1, BEND6, BEST1, BLNK, BTK, C12orf76, CACNA1G, CADM3, CADPS, CAPN6, CASQ2, CBFA2T2, CBLL2, CCDC160, CCDC22, CCDC74B, CCNF, CCNI, CD163L1, CD248, CD300C, CD40, CDK18, CDT1, CEP152, CEP89, CEPT1, CH25H, CHST1, CLCN4, CLCN5, CLIP3, COL6A5, CPEB2, CRYAA, CSF2RA, CYP21A2, CYP4F2, DCHS1, DEFB1, DGKH, DGKZ, DIAPH3, DICER1, DIP2C, DMD, DMXL2, DNAH1, DOCK5, DOCK6, DPPA4, DSCAM, E2F2, EFCAB13, EHD1, EP400, EPHA6, EPOR, ESYT2, FAM47C, FCGR3B, FERMT1, FGF20, FHAD1, FREM2, GABRG3, GARIN5B, GBP4, GIMAP4, GJA3, GLB1L3, GLYR1, GNPTAB, GOLGA6L2, GPR179, GPT, GREB1, GRID2IP, GRIN2C, GTF2IRD1, GTF3C1, HDAC8, HDAC9, HEXB, HEYL, HIVEP2, HNF1A, HOXC13, HPR, HRCT1, IGSF10, IL37, IMMT, IP6K3, IPCEF1, IRS2, IRX1, ITGAX, ITPKB, JCAD, KAZN, KCNN3, KCTD8, KDM4E, KIF27, KIF4B, KL, KMT2B, KRT16, KRT24, KRTAP4-8, KRTAP5-7, L3MBTL1, L3MBTL4, LAMA4, LHX4, LIPH, LMAN1, LRRN1, LTBP4, LY6D, MADCAM1, MALRD1, MAP3K10, MATR3, MCC, MET, MOBP, MORC1, MPEG1, MPHOSPH8, MROH8, MSANTD3, MSH4, MT1E, MTCL3, MTO1, MUC4, MUC5B, MYBPC2, MYLK3, NACA, NBEA, NBPF9, NEFH, NFASC, NIBAN1, NMUR1, NPIPB15, NT5C1A, NTN5, NUB1, NUDT7, OBSL1, OPA1, OR1I1, OR2M2, OR2T35, OR4A5, OR4C16, OR7G1, OTUD6B, OXR1, PAPPA, PARG, PCSK1, PCSK5, PGLYRP2, PHF14, PLA2G4E, PLEC, PLEK, POLI, POLR1D, POM121L12, POTEG, POU3F2, POU6F1, PPFIBP2, PPID, PREX1, PRRT1, PSMA8, PTPRB, QTRT1, RAD17, RAPGEF5, RASIP1, RBBP7, RBMXL3, RFTN1, RGS9BP, RIMS2, RIPPLY1, RNF126, RNF212, RNF215, RP1, RP1L1, RPL34, RSBN1L, S100A3, S1PR4, SAG, SCAI, SCARF2, SCN8A, SCN9A, SEC22C, SEC63, SECISBP2, SEMA6A, SEPTIN5, SGIP1, SH3RF3, SHISA2, SHROOM4, SLC25A6, SLC2A4RG, SLC35B4, SLC4A7, SLFN12L, SLITRK2, SMAD4, SMOX, SND1, SNED1, SORCS3, SPATA31A1, SPATA31G1, SPOCK3, SPTA1, SPTBN1, SPTBN5, STAC, SYNE1, SYPL1, SYT17, TAMM41, TATDN1, TBC1D30, TBX19, TDRD5, TEX15, TFIP11, TIGD3, TM4SF18, TM6SF1, TMEM132B, TMEM151A, TMEM187, TMEM94, TNNT1, TOP1MT, TP53, TRIM44, TRPV3, TSBP1, TSHR, TTN, TULP4, UBA5, UBA7, UBE2NL, UXS1, VIT, VPS13B, VPS41, ZCCHC13, ZNF229, ZNF41, ZNF423, ZNF493, ZNF534, ZNF615, ZNF639, ZNF682, ZNF700, ZNF724, ZNF729, ZNF835
Column: 13073_2021_926_MOESM5_ESM.xlsx-BoC237C6-CGI_gene

Genes (38): BAMBI, BMP8B, CXCL14, DKK1, DKK4, ETS2, FASLG, FGF13, FGF18, FGF19, FGF20, FGF3, FGFR2, GNG4, HHIP, ID4, INHBA, INHBB, IRS1, LEF1, LGR5, NODAL, PDE4B, PDE4D, PLA1A, PLA2G4A, PTCH1, RASA4, RGL1, SHH, SMAD9, THBS1, WIF1, WNT10A, WNT10B, WNT11, WNT6, ZAP70
Column: 13073_2021_926_MOESM7_ESM.xlsx-Table_S6-Unnamed_0
Caption: SR tumors without a genetic driver alteration in five of ten tumor models (Fig. **7**)  Additional file 7: Table S6. Selected genes with potential function in SR for the 10 models tested

Genes (14): ACVR1C, BCL2, CXCR4, DCN, DEFA5, DEFA6, DLL1, DUSP6, FOS, FZD10, OLFM4, PRICKLE2, PTCH1, WNT5B
Column: 13073_2021_926_MOESM7_ESM.xlsx-Table_S6-Unnamed_4
Caption: SR tumors without a genetic driver alteration in five of ten tumor models (Fig. **7**)  Additional file 7: Table S6. Selected genes with potential function in SR for the 10 models tested

Genes (23): CXCL14, CXCR4, DKK1, DUSP5, DUSP6, EGF, EPHA2, FGF3, FGFR1, FGFR2, IRS1, IRX3, KIT, LGR5, MMP7, MUC2, MYCN, PLA2G10, PLA2G2A, SHC3, SNAI1, SPRED1, WNT6
Column: 13073_2021_926_MOESM7_ESM.xlsx-Table_S6-Unnamed_12
Caption: SR tumors without a genetic driver alteration in five of ten tumor models (Fig. **7**)  Additional file 7: Table S6. Selected genes with potential function in SR for the 10 models tested

Genes (53): ALDH1A3, ARF6, BAMBI, BCL2, BIRC5, BMP7, CCND3, CDK1, CSNK2B, DCN, DEFA6, DKK4, EFNA3, FZD3, FZD8, HOXA5, IRS1, KIT, KITLG, LEF1, LEFTY1, LGR5, LPAR6, MYCN, NGFR, NKD1, NODAL, NOS3, OLFM4, PCP4, PDGFRA, PLA2G4C, PLCE1, PRICKLE2, PRKACB, PRKCA, PSEN1, RALGAPA1, RASA4, RASGRF1, RBL1, REG1A, REG1B, RGL1, RGL2, RIN1, RUVBL1, SMAD9, SYK, TLR4, TNF, WNT11, WNT5B
Column: 13073_2021_926_MOESM7_ESM.xlsx-Table_S6-Unnamed_16
Caption: SR tumors without a genetic driver alteration in five of ten tumor models (Fig. **7**)  Additional file 7: Table S6. Selected genes with potential function in SR for the 10 models tested

Genes (37): ALDH1A1, ANGPT2, BAMBI, BCL2, CHRM2, CREB5, CXCR4, DEFA5, DEFA6, DKK4, DLL1, FGF13, FGF20, FGF3, IGF1, INHBB, IRX3, IRX5, LAMA1, MUC2, MYCN, NODAL, PCP4, PDE6A, PDGFA, PHLPP2, PIK3R5, PPP2R2C, RASAL1, REG1A, REG3A, REG3G, SHC2, SHC3, TGFBI, THBS1, WNT4
Column: 13073_2021_926_MOESM7_ESM.xlsx-Table_S6-Unnamed_20
Caption: SR tumors without a genetic driver alteration in five of ten tumor models (Fig. **7**)  Additional file 7: Table S6. Selected genes with potential function in SR for the 10 models tested

Genes (18): BMP7, CCND1, CXCL14, CXCR4, DDIT4, DKK1, DKK4, DUSP5, DUSP6, EFNA3, FGFR3, FOS, IRS1, IRX5, LEFTY1, PLCB2, PTPRR, SPRED1
Column: 13073_2021_926_MOESM7_ESM.xlsx-Table_S6-Unnamed_24
Caption: SR tumors without a genetic driver alteration in five of ten tumor models (Fig. **7**)  Additional file 7: Table S6. Selected genes with potential function in SR for the 10 models tested

Genes (26): CCND1, CXCL14, CXCR4, DDIT4, DEFA5, DEFA6, DKK1, DKK4, DUSP5, DUSP6, EFNA3, FGF20, FOSL1, FOXO4, IGF2, LEFTY1, MYCN, PLA2G12B, PLCB2, PRKCA, PTPRR, RASA3, REG1B, REG4, SNAI1, SPRED1
Column: 13073_2021_926_MOESM7_ESM.xlsx-Table_S6-Unnamed_28
Caption: SR tumors without a genetic driver alteration in five of ten tumor models (Fig. **7**)  Additional file 7: Table S6. Selected genes with potential function in SR for the 10 models tested

Genes (14): AREG, DLL1, DUSP5, DUSP6, EREG, FZD4, IL1B, IRX3, KRAS, LEFTY1, NOS3, PLCG2, REG1A, TLR2
Column: 13073_2021_926_MOESM7_ESM.xlsx-Table_S6-Unnamed_32
Caption: SR tumors without a genetic driver alteration in five of ten tumor models (Fig. **7**)  Additional file 7: Table S6. Selected genes with potential function in SR for the 10 models tested

Genes (16): ALDH1A3, BMP7, DCN, DEFA5, DEFA6, IRX3, NOS3, OLFM4, PDGFRA, RAC2, RASGRP2, REG1A, REG3A, RGL3, SMAD9, TGFB1
Column: 13073_2021_926_MOESM7_ESM.xlsx-Table_S6-Unnamed_36
Caption: SR tumors without a genetic driver alteration in five of ten tumor models (Fig. **7**)  Additional file 7: Table S6. Selected genes with potential function in SR for the 10 models tested

Genes (20): CCNE2, DDIT4, DKK1, DKK4, DUSP6, EIF4EBP1, FGFR1, FZD1, FZD10, IRS1, PCK1, PLCB4, RAC2, REG1B, REG3G, SPRED1, SPRY1, TGFB1, ZEB1, ZEB2
Column: 13073_2021_926_MOESM7_ESM.xlsx-Table_S6-Unnamed_40
Caption: SR tumors without a genetic driver alteration in five of ten tumor models (Fig. **7**)  Additional file 7: Table S6. Selected genes with potential function in SR for the 10 models tested

Genes (18): ANGPT1, DKK1, DKK4, FGF13, FGF3, FGFR1, IGF1, PDGFC, PLA2G1B, PLCG2, RASA4, REG3G, RGL3, SMAD9, TBL1X, WNT10A, WNT4, WNT6
Column: 13073_2021_926_MOESM7_ESM.xlsx-Table_S6-Unnamed_44
Caption: SR tumors without a genetic driver alteration in five of ten tumor models (Fig. **7**)  Additional file 7: Table S6. Selected genes with potential function in SR for the 10 models tested

Genes (24): CDK1, CXCR4, DDIT4, DKK1, DKK4, DUSP5, DUSP6, EPHA2, FOS, FOSL1, FZD8, GNG4, MAPK9, MMP7, MUC2, PIK3R5, PLA2G12B, PLA2G3, PLA2G4C, REG1A, REG1B, SFRP1, SPRED1, SPRY4
Column: 13073_2021_926_MOESM7_ESM.xlsx-Table_S6-Unnamed_48
Caption: SR tumors without a genetic driver alteration in five of ten tumor models (Fig. **7**)  Additional file 7: Table S6. Selected genes with potential function in SR for the 10 models tested

Genes (15): AREG, BCL2, CCND2, CDK1, CXCL12, CXCR4, DUSP5, EREG, FGFR1, FGFR3, FOS, IRX3, PLCG2, PRKACB, RAC2
Column: 13073_2021_926_MOESM7_ESM.xlsx-Table_S6-Unnamed_52
Caption: SR tumors without a genetic driver alteration in five of ten tumor models (Fig. **7**)  Additional file 7: Table S6. Selected genes with potential function in SR for the 10 models tested

Paper: PMC8283888 (part 11 of 14)
